Paper: PMC5153474
Gene lists read by software from the paper's tables and supplementary files (Rummagene). Names were converted to human gene symbols, whatever the organism studied; row order is not kept.

Column: BMRI2016-3290260.nxml--UniProt_ID
Caption: We also identified 57 upregulated and 62 downregulated proteins exclusively in DHSM-CHB patients (**Table 4**)  Up- and downregulated serum proteins exclusively in DHSM-CHBALDOBMYH9RAB6AACTN1FBLN5hCG_39634HPSEASLTTRTKFCSVEP1LIPACRTAC1CETPF5-20ADIPOQAPOFASS1ATP5BPSMB2BPIFB1BTDCAMPCAND1CTSDSORDFGAGAPDHPSMA6LDHBPPFIA4MARCOABCB4OTUB1PIGRPSMA3PSMB1IGL@QSOX1TUBA4ATUBB1TUBB8TREML1THBS1TYMPSERPINA10WARSIQCECOLEC10IGKV2D-29HYOU1HLA-ASERPINF2V1-17ALBAMBPADAMTS13ARFGEF3BLVRBCATCTSFC2C5F13BGCGB2MHPXHGFACSERPING1INHBCITIH1KRT10KRT14KRT9KRT2KRT1KRT6BAPOC4-APOC2TRIM25MASP1PCDHGB4PLA1APROCTFHLA-BC4BQPCTTIMP3
Genes (36): APCS APOA5 APOB APOC3 APOC4 C4A C4B C6 C8A C8B C8G C9 CFHR1 CFHR3 CFHR4 CFP H2AC6 H2AZ2 H2BC5 H3-3A H3-7 H4C11 HSP90AA1 IGFBP4 IGFBP5 IGL LOC102724971 RAB10 RAB11B RAB1B RAB27B RAB7A RAP1B SAA1 SAA2 VWF

Column: BMRI2016-3290260.nxml--Gene_name
Genes (83): ABCB4 ACTN1 ADAMTS13 ADIPOQ ALB ALDOB AMBP APOF ARFGEF3 ASL ASS1 ATP5F1B B2M BLVRB BPIFB1 BTD C2 C4B C5 CAMP CAND1 CAT CETP COLEC10 CRTAC1 CTSD CTSF F13B FBLN5 FGA GAPDH GCG HGFAC HLA-A HLA-B HPSE HPX HYOU1 IGL INHBC IQCE ITIH1 KRT1 KRT10 KRT14 KRT2 KRT6B KRT9 LDHB LIPA MARCO MASP1 MYH9 OTUB1 PCDHGB4 PIGR PLA1A PPFIA4 PROC PSMA3 PSMA6 PSMB1 PSMB2 QPCT QSOX1 RAB6A SERPINA10 SERPINF2 SERPING1 SORD SVEP1 TF THBS1 TIMP3 TKFC TREML1 TRIM25 TTR TUBA4A TUBB1 TUBB8 TYMP WARS1
